Paper: PMC11918335
Gene lists read by software from the paper's tables and supplementary files (Rummagene). Names were converted to human gene symbols, whatever the organism studied; row order is not kept.

Column: pone.0318360.s003.xlsx-Fig_1B-Unnamed_3
Genes (6): CAPN1, CASP14, FLG, IVL, KRT10, TGM1

Column: pone.0318360.s003.xlsx-Fig_4B_H-Unnamed_3
Genes (7): CAPN1, CASP14, FLG, IVL, KRT10, PER2, TGM1

Column: pone.0318360.s003.xlsx-Fig_5A_B-Unnamed_3
Genes (8): BMAL1, CAPN1, CASP14, FLG, IVL, KRT10, PER2, TGM1
